Paper: PMC11092106
Source: Rummagene, which extracts columns of genes from supplementary tables. Genes are given as human symbols even where the study used another organism, and not in the table's order.

Column: 12864_2024_10365_MOESM3_ESM.xlsx-Sheet_1-Unnamed_4
Genes (165): ZBTB12, EHMT2, RNASEH2B, HSBP1L1, SLC44A4, NRIP3, NFKBIE, GAS2L3, KCNG2, EDNRA, PPIL3, SAMD13, AARS2, GPAT3, CSNK2B, SSX2IP, ABHD17C, BTG4, RHOBTB3, SLC66A2, GNG5, CLVS1, ARSK, LRRC4C, ALG9, IQCM, SLC29A1, FUBP1, KIF19, RAPGEFL1, SLCO4C1, PAM, C13orf42, STT3B, NR3C2, FAM81B, BAG6, DRC5, SLCO6A1, GIN1, HPSE, MCTP1, LY6G6F, WHR1, PARD6G, MSH5, LYSMD3, MSRB2, POU2AF1, TMEM161B, DXO, NR1D1, TMEM9B, TNXB, RPF1, OSBPL10, DIP2C, STK32B, MCOLN2, SLC35B2, CLK1, ARMC3, CETN3, APOM, BTBD17, AP3B1, RALGAPA2, CCNH, NUDT12, CASC3, AKIP1, CEMIP, NIF3L1, LY6G6C, RASA1, ADGRV1, MACIR, ARB2A, DDAH2, ELL2, EVC2, TMEM151B, TXNL4A, SKIC2, ZMYND11, LY6G5C, EVC, HES1, MEF2C, MPIG6B, HSPA1L, TMEM184C, C4A, GIPC2, WIPF2, FAM3B, CFAP61, MYMX, DNAI2, NR1H4, PPP2R1B, ADNP2, PTF1A, HOATZ, WDR70, PRMT9, CFB, RPL38, PTPRE, PIP4K2A, CYP21A2, RFESD, SAPCD1, CTBS, GYPC, LAYN, DNAJB4, HELQ, ORC2, TTYH2, CDC6, ASPH, LY6G5B, HSP90AB1, MBLAC2, DOCK10, LPAR3, EBF1, AKAP7, GPRC5C, COQ2, NR2F1, NEU1, VWA7, SPATA9, C2, SPATA1, INSM1, LSM2, LY6G6D, ST8SIA4, DNASE2B, PRRC2A, ABRAXAS1, GPR150, ABHD16A, GPANK1, VARS1, SPATS1, MSL1, PPIP5K2, THRA, NELFE, ARNT2, BZW1, KIAA0825, CDC5L, GPR142, ANO4, MRPS18C, SIK2, DLEU7, SLC17A8, ARHGAP10, PIK3C3
